Gene lists read by software from the paper's tables and supplementary files (Rummagene). Names were converted to human gene symbols, whatever the organism studied; row order is not kept.

Genes (5): BNC1, CFTR, MCC, NPHS1, RGN
Column: nanomaterials-12-01837.nxml--Cellulose_Used
Caption: cellulose-based carbon fiber supported inorganic structures is quite numerous and they are summarized in **Table 4**  The list of publications on cellulose-templated porous metal oxide structures or metal oxide nanostructures supported by carbon fibers formed from cellulose structures. The list is organized from large cellulose structures (CF and RC) via the microstructured celluloses (MCC and MFC) to the nanostructured celluloses (BNC and CNCs)MCCCNFCNCsCFRCBNCCNFs

Paper: PMC9182054
